Paper: PMC9858580
Source: Rummagene, which extracts columns of genes from supplementary tables. Genes are given as human symbols even where the study used another organism, and not in the table's order.

Column: genes-14-00079.nxml--Protein
Caption: The interactions between AFB1 and m6A regulators were predicted and shown in **Table 2**  The predicted interactions between AFB1 and m6A regulatorsVIRMAIGF2BP3METTL5RBM15BYTHDF3YTHDC1YTHDC2ZC3H13
Genes (8): IGF2BP3, METTL5, RBM15B, VIRMA, YTHDC1, YTHDC2, YTHDF3, ZC3H13
